Source: Rummagene, which extracts columns of genes from supplementary tables. Genes are given as human symbols even where the study used another organism, and not in the table's order.

Genes (497): USH1C, CLEC11A, MYBPC1, LYSMD2, ZNF517, FGD4, LANCL1, LRCH4, ACOXL, PRSS35, FKBP15, INPP5J, PRSS3, CREM, DIAPH1, MAD1L1, THY1, EXT1, ADGRA1, ULK1, ZNF816, POTEG, NRSN1, ATP13A4, FOXL2, AASS, XDH, TMPRSS3, PIEZO1, ALAS1, EXD3, CIMAP2, KIF13B, ARID2, CPN1, ERBB3, OR6C2, VWA5A, VTA1, SHPRH, CTNS, PGGHG, NOTCH1, PLRG1, NELL1, TTC16, PPP4R2, STARD13, CACNA1A, RPH3AL, NGFR, KIF4B, ALDH3B1, USP35, PDE11A, THSD7A, TEKTL1, RBP5, MOGAT2, CYP1A2, KMT2D, COL2A1, CSE1L, TTC12, NBEAL1, RNF123, ARMC9, CHD3, PTPN3, SERINC5, SSRP1, BMPR2, GPR139, CSMD1, NALCN, RFX6, FBXW10, PACS1, RTTN, SMARCAD1, NAA10, ERLIN2, FAM81B, NDRG1, TCP11L2, OR2A1, USP7, LAMA3, PASK, LAMP3, SH3TC1, IGSF9B, TP53, CHD4, FADS6, OTULIN, STK36, PPP2CB, COL15A1, SCGB2A1, RNF126, PDE6A, PTX4, MTMR2, SLC39A14, ALDH16A1, TDRD10, MUC16, TMC3, MYO9B, MROH6, OR5H15, KYAT1, MSN, OTOG, PCNX3, PEPD, PLEKHH2, BCAS1, CEACAM6, HADHA, CACNA2D1, OLFM1, NF1, GLYCTK, LRRC63, CCDC30, FBLN2, DRD2, STAG2, WDR81, COPE, ERN2, ZFHX3, FBXO3, FST, ATG16L1, MYO18B, CDCP2, VWA3B, LAMB2, CDON, YY1, GSDMB, SND1, MEX3D, ADAMTS17, DCLRE1A, IRAK1, CUX1, CBFA2T3, BCL9L, OS9, GRK4, MED23, PIK3C2B, TEDC2, HCK, PIK3R6, YTHDC2, LILRB3, PTCRA, ITGB8, CATSPERG, PPP2R2A, HEBP1, MGA, DYSF, TNNI1, EXOSC8, DNAH14, SORBS2, LXN, PLCB1, SNAPC2, CDC123, MCAM, RETN, OC90, VWA8, IKZF4, AP3B1, LTB, RAD51C, ATE1, PIP4P2, CBY2, NUDCD3, CLCN6, USP28, PDZD2, MAP3K15, LMLN, DPH5, FHAD1, RPS6KA1, TACC2, YLPM1, LTBP1, PABPC4L, TYMS, RBMS1, ZFC3H1, CCNG2, RSPRY1, ARHGEF10L, COL19A1, RP1, CDK8, SYTL5, MYRFL, NRK, CDCP1, ERC1, POPDC2, NTRK1, ANKRD23, KIAA0513, ANK2, RGS18, PMFBP1, MAN1B1, CSMD2, SYT3, BTNL8, OR51L1, NCKAP5L, SYTL3, SOS2, METTL25, SPARC, USP19, UTP20, LRP2, QSER1, PATL1, CHD6, MN1, SMURF2, PCDH15, CRISP1, ZAN, ADAMTS12, CDC42BPG, IRF4, TPRX1, ABCF2, PLEKHA5, ITGAD, VWDE, PCDHB2, ANKRD1, MARF1, DNAH5, USP4, TRIP12, MLLT6, SNW1, POLR3E, PDE3A, WDR5, BTBD8, ARMC2, GLUD1, TTLL5, PDE6C, FRAS1, CCDC40, MIGA2, ACTR3C, UIMC1, PPFIA1, SYMPK, KRT6A, RIGI, CACNA1S, OTUB1, SORCS1, ABCC3, ZNF99, CDH17, ZDHHC15, EIF4E1B, TNIK, UBXN11, PRX, SUN1, FAM178B, PEX5, ABTB2, PEBP4, LRP1B, EIF3A, ABR, NLRC5, RBM20, ITIH6, KRT7, SHANK2, SIPA1L3, BDKRB2, NLRP4, APMAP, ASNS, CD53, ABCA4, SIRT1, OSTF1, BPIFA2, ASTN1, AGPAT4, DENND2B, ATP6V1C1, SLC22A16, NLRP1, TELO2, GSTT1, SELENOO, RPS14, PRICKLE3, TOX4, FGF23, CEACAM20, SIX2, SCN3A, ASCC3, EXOC7, OLFM3, ERAP2, KDM5B, TBC1D8B, LANCL3, SYNE1, OR4K15, SCAF1, AMT, WNT2B, ZNF799, DEPDC7, THNSL2, TMEM43, DRC5, ZNF83, ZNF185, SERPINI1, PTPRG, ZNF787, OR7G2, TTC31, EML4, EP400, NCR2, PCMTD1, TRIB3, PDCD6IP, SYNPO2L, TRIM58, CAST, TSC1, ATCAY, CORO2B, KRI1, HIRA, LARS1, KRT71, HNRNPD, SHISA5, UPK3A, PTPN7, KRTAP27-1, TTC9C, GANC, PLG, RSF1, RMDN1, CPNE2, VSIG8, NEMF, MIER2, ADCY4, SLIT1, COL6A3, YBX1, REV1, CTCFL, VANGL1, SRRD, RAPGEF6, MCM9, GSPT1, STKLD1, XYLT2, DNAAF11, DHRS2, PHLDB1, PLA2G15, LINGO2, MYH15, LILRA3, CYLD, ANXA5, CLK2, PSMD5, DLG5, OCA2, APH1A, RHPN2, OXA1L, RELN, ICAM3, CUL1, PLB1, STARD3, GALNT10, RELCH, CCDC68, B4GALT4, NTHL1, ZBTB38, CAPN12, LEMD3, SLC9C2, MFGE8, MRPS31, IL15RA, TSHZ2, LAMA1, ARID1A, FMO4, WFS1, ABRAXAS1, SKAP2, NCAPH, FAM13A, EEF2, ZNF112, ANKS1A, PADI3, TGM6, NUP37, UBLCP1, EIF4A2, ACD, ZNF454, NADSYN1, TMEM196, CTSA, AOAH, ACTR1B, CNP, ALPK1, DNAH3, SLC38A12, OSMR, FMNL3, AJM1, GALNT8, CP, MYO15B, BBIP1, SLC14A1, ACTR3B, TMPRSS11E, YTHDC1, ARHGEF18, KRT26, SCAF11, ASXL1, ESPN, IL38, POLE, MACF1, SH2D4A, RTF1, TMEM92, CSMD3, ATG10, MORN5, HECW1, FOXO1, SULT2A1, MGAM, CIDEA, DGKK, CTNNB1, SLC6A2, VPS13D, ACTN1, C8orf34, CAB39L, SPOP, TRNAU1AP, DRC9, SPRYD3, ZNF384, TYRP1, GATA4
Column: can-24-2341_supplementary_tables_s1-15_suppst1-15.xlsx-Table_S6-Table_S6

Paper: PMC11873728
